Source: Rummagene, which extracts columns of genes from supplementary tables. Genes are given as human symbols even where the study used another organism, and not in the table's order.

Genes (316): PALLD AGRN SYMPK ACTN1 IRF6 GTF2F1 VAMP7 CADM1 ACTN4 PPP1R9B CAMSAP3 ARF1 NCDN CNKSR1 GLMN RHOA PTK7 ARHGAP17 STON2 LIN7C PANX1 SYNE2 GIT1 CD2AP MRPL46 SHROOM2 WASF2 PTPN12 FBLIM1 MAPK3 EPB41L5 CLDN1 TES CPNE3 ARPC2 PCDH1 TBC1D2 RAB23 BASP1 TANC1 CTNND1 TBCD PKP3 PAK2 AAK1 EVPL MYADM SYAP1 OCLN GRB2 ITGA5 UTRN CCDC85C CDC42BPB HOMER3 EPHA2 PALS1 F11R TRIP6 CDH1 ACTG1 SDK1 DSP PTPRA LCP1 JUP ADAM10 FAT1 NGFR CLMP DSC1 CLDN7 NLRX1 TLN1 PARVA GRIPAP1 JAM3 MACF1 C4A CORO1C MAPK1 MCMBP ARHGEF7 EPHA4 LPP DSG4 CYTH3 ANK3 NIBAN2 PTPRS FLOT1 ADAM15 DNM2 PLEC CLDN11 ATAD1 FARP1 ITGB3 ABI2 TBC1D24 EPB41L2 RTN4 SPECC1L TENM2 ADAM17 LIMD1 NCS1 PKN2 SPTBN1 TJP3 PPP1R13L DNAJA3 ITGAV DSC3 EPCAM NECTIN3 FLRT3 DSG2 DSC2 DNMBP DAG1 ENAH PDLIM4 GPHN VAMP3 EGFR PXN ACTR3 PDLIM5 COL17A1 PLCG1 ITGB6 CLDN4 MTDH PTPRU DPH1 LIMA1 ILK GID8 CTBP2 TJP1 FMR1 GOPC CLSTN1 SAMD4A TPRG1L PRAG1 S100A9 PDCD6IP NECTIN4 PPL PI4K2A PTPN6 SDK2 FERMT1 ABR SCRIB NPTN CDK5 ITGB4 PTPRM SHARPIN SEMA4C MAP1S SH3PXD2A SRC MAP2K2 TNS4 SDCBP TSPAN15 BCR DST ADA POF1B CLCA2 SIGMAR1 SH3KBP1 PLAA EMB SYNJ2BP CORO1A ABI1 MPST OSBP WDR1 CTNNA1 ADGRL1 DCAF13 VCL ZYX TNS1 ERC1 SPTBN2 VAPA TLN2 ZNF185 GJB2 PUF60 ERBIN HOMER2 ARHGEF18 DBN1 DSG1 CLIC4 STXBP5 RAB13 TWF1 NACC1 RAC1 MRPS18B MPP7 RAP1A CXADR FAT2 PERP FLNA SPTBN4 TGFBR1 GAK TCAF2 SYN1 LIMS1 DSG3 SYNM NFIA PKP2 GRB7 PTK2 THSD1 AFDN RAP1B CEACAM1 KCTD12 NECTIN2 TRAPPC4 PTPRK FSCN1 CDH3 VEZT DBNL POLDIP2 CASK DLG1 CDC42 FABP5 SPTAN1 TJP2 SYNPO SNAP23 FLRT2 ALOX15B ARL8B AFAP1L1 PNN ADD3 TSPAN1 EPPK1 PKP1 RUFY3 CTTN MINK1 NAMPT NEXN ARL8A SH3BP1 CDH2 CAPG CNN2 PACSIN2 RIGI CSK ITGB1 FLII COPS4 SORBS3 CYFIP1 DTNBP1 EFNB2 MYO1E MLKL MAP1B ATP2B1 CD99L2 SLC16A1 AKT1 PLEKHA7 DDB2 BCAR1 NUDT9 ARHGEF2 PARD3 GJA1 MISP PTK2B ITGB5 EPB41L3 STEAP1 NECTIN1 FERMT2 PRKCD PDPK1 APP NCK1 SNTB2 ARHGEF5 PATJ TJAP1 CGN VASP KIRREL1 CTNNB1 RAI14 SH3PXD2B DPP4 SLC3A2 LPXN
Column: 41392_2023_1393_MOESM5_ESM.xlsx-Summary-Unnamed_11
Caption: with a false discovery rate (FDR) of 1% (Supplementary Data 3). A total of 68**4**  Dataset 4

Genes (1658): CNTNAP3 ATIC LGALS3 PSMB3 GNAI3 TPI1 TWF2 FBN2 PRDX5 MEST GRHPR SQSTM1 NME1 HEXA PROM2 RUVBL1 SUCLA2 NID1 GAK GFPT1 ACTG1 STK24 VAMP3 ANXA9 AHNAK SCCPDH NOTCH1 PGM1 TANC1 WASL TSPAN1 GNAQ CTSZ ACOT11 ZDHHC13 VAT1 COL6A2 ILK S100P HSP90B1 CPM CD47 RAB35 H3C15 SLC6A14 GBA1 UBE2G1 CSE1L HSP90AB1 PTPRU IGF2 FGF1 GNAS EPHB3 ATP6V1C1 PTGR1 CADM1 DBNL MYH14 LIPH PTPN13 SFN RPS8 SNRPD2 TGFB1 IGL GLO1 AGO2 AKR1C1 COPA EXOSC9 SULT2B1 MYO1C BMPR2 PARD3 GNAI1 ANKFY1 PDLIM4 MTAP ASS1 RPTN DSC1 SUB1 RPS27A C1GALT1C1 TNFRSF1A TUBB8 PTPN23 GGT1 NFKB1 PSAP COL5A2 NRG1 MAN1B1 CEACAM6 PON2 CDA SERPINB1 UEVLD UGDH RDX EFNB2 ARF6 CRYZ PCNA THBD MIF CLDN11 ARF1 TOMM70 TRIP10 PARK7 AREG RAB14 HBEGF TGFA TM9SF2 RAB43 FGB RPSA TJP1 NUCB1 EPHA3 DNMBP PKP3 PSMC6 TMED9 NPTN NUTF2 ULBP2 ENG SPINT2 S100A7 BRK1 RHOC DNAJB1 GDPD3 ILF2 STAU1 MOB1A TBCD BSG NME2 ALDH1L1 SERPINB7 MYH9 DCTN2 GPHN MAP2K2 STAMBP PAICS RAB5A ANP32B MMP14 CYFIP1 CPD DIPK2A PIK3C2A DNPH1 SNX9 PYCARD ARHGEF7 SAA2 RACK1 THBS1 BMP1 NMI TMPRSS11B ARSA ATG7 ITGA5 COL4A2 ANGPTL4 NAMPT PIGR TJP3 GSTK1 PTPN6 TKFC TUFT1 DERA PLAA OAS3 EEA1 THSD1 PROCR GLB1 MAPK14 RPL24 MELTF PFKP ARL15 PXDN YBX1 CDC42BPB CMBL NECTIN4 A2ML1 PALS1 GSTT1 THRAP3 SERBP1 OSTF1 ICAM1 IGFBP2 PSMB2 THEM6 EPB41L5 CEACAM5 DSG1 MYO5A PPA1 MCMBP PLEKHA1 SORT1 PRRG4 SDC1 YES1 LNPEP GALNT1 CNN2 LAD1 GALNT2 RTN3 CHMP5 NRP2 TALDO1 MAT2B RPS3A GLUL UFC1 PANX1 FN1 EPHA2 S100A9 NPC1 DNAJB11 DNAJA2 VAMP8 ESD ACTR1A MYDGF ACO1 RAB5B ABI2 ZYX AHSA1 COL6A1 TPM3 CUL4B NRCAM TCN1 HSPA8 BCAM NECTIN2 ADGRL1 ATP6V0C ADAMTSL4 CORO1B KLK5 SH3BP1 TPM4 TENM2 TMEM63A HTRA1 IDH2 MUC1 PPP2R1B GMPPA IL1A ACTR2 TOM1L1 PSMB9 ITFG1 SYNGR2 CKAP4 COL18A1 EPB41L2 PRDX6 ATP6V1G1 RAB6A HYOU1 NDRG2 ADSS2 LOX DDX19B RPL28 NDRG3 SBSN DDX23 LTA4H INHBA CEP250 RTN4 CALU FKBP4 IARS1 TXN TACSTD2 CPNE3 CORO1A SYMPK PGAM1 MYO6 AFAP1L1 PTPRG GPC6 ACOT7 TXNDC5 LRP8 GDF15 BPTF APOL2 MRPL46 SELENBP1 ALDH2 PCBP2 CFL1 TUFM TXLNA TXNDC17 UPK1B SH3BGRL3 BST2 LY6D CRTAP PAK2 ATP5F1A MISP CXCL16 CHMP6 SAMM50 SEMA3C GPRC5A PRCP RPL35A EIF2S1 RAN RAB1A STXBP1 SHROOM2 TSPAN6 ARHGDIB SLC1A5 PMPCA LY75 GLRX GAS6 CROCC APRT EREG RAP1A PDCD6 DPYSL2 DYNC1H1 BGN HFE RHOB PTBP1 NENF CTNND1 SLPI CDCP1 CASK GNS IRF2BPL HNRNPM GNG5 PARVA ABR CC2D1A PDIA4 WARS1 C3 BAIAP2 MDK ITGB5 CMPK1 UGP2 RNH1 SCRN2 RHOA RUVBL2 YWHAE SFRP1 YWHAZ NCAM1 CLUH AKR1B10 FOLR1 USP14 ADAMTS1 DYSF CALML5 BAX IMPDH2 PTK7 CD274 GNA13 SLC9A1 S100A4 SUSD2 LAMP1 PSAT1 LIMS1 HDGFL3 CAPN1 RPS13 LAMA5 PRKAG2 KPNB1 UBE2D3 HOMER3 SRPRA GM2A GNA11 FBLN2 A2M PFKL MTHFD1 CLDN7 CDH2 NLN RAB2B DSTN SLIT3 NCKAP1 CDH11 MME RUFY3 IGFBP7 NFIA MAN2B1 MMP10 SRI CAMSAP3 HLA-F PTK2B GNB1 RAB3D APOL1 C1orf116 SCEL CS SLC3A2 NEDD8 VPS35 DPP4 SYAP1 EEF2 PHPT1 DHX36 DDX3X CSRP1 ATP6V1E1 S100A13 ARHGEF12 HSPA13 SULF2 NUDT5 TPT1 SPTBN1 SPAG9 AIMP1 LAMTOR1 MAN2A1 SERPINB9 EPHB2 FUCA1 PGD PCBP3 CPNE2 BLOC1S1 TSPAN15 ITGA1 CD46 NAA50 H4C1 RPS25 AKR1C3 NACC1 TNPO1 CHID1 MARCKS PEBP1 ARPC1A C6orf120 APOOL COBLL1 PSMD14 HBS1L S100A10 VCAN DICER1 KLK8 ATP1A1 PPP1R13L PRSS23 NECTIN1 CD109 SCPEP1 DSG4 ST14 RAP2C CSK SERPINE2 HNRNPC GOPC VAPA PSMD3 NRAS UBA1 DNAJA3 CD14 RPS28 TUBB6 ACTR10 WLS ACTN4 DARS1 EEF1A1 GART GNL3 RAB25 HSPA9 STXBP2 SYNM RAB8B RPL4 S100A16 S100A11 SCRIB POLDIP2 IQGAP1 PTN GBE1 TMT1A PDXK ERP44 PSME2 C6 TNS1 CCDC85C LRIG3 PPP1CB PRRC2A PCDH1 TIMP3 EPB41L3 PEPD MSRA PCBP1 APP NAGK CLIC3 KLK12 ATP5F1B RAB9A ILF3 ARHGEF5 MYL12A ULBP3 TGM1 GSTO1 PLAUR OAS1 SIRPA DPP7 NTNG1 ITGA3 ACAT1 NTN4 C8B CDC37L1 LGALS1 CLSTN1 CASP1 DDB2 VPS4B NIBAN1 PALLD NLRX1 TLN1 TAGLN2 SERPINE1 WDR1 SERPINB4 HUWE1 XPNPEP1 UTRN CSTB APOE PGRMC1 CD44 CD58 ACP1 VDAC3 MICA QDPR LAMC2 ATXN10 ACAT2 SEMA4B TINAGL1 FLRT2 BDH2 RAB27A GALNT3 ATP6V1D CDK1 OXSR1 CD81 CCT8 MRPS18B MTCH1 FAT2 ASL CHMP1B ROCK1 HABP2 ERAP1 TOM1 CCT5 TES DPP3 ANXA6 RSU1 IMPDH1 RPL31 FAM3C NAXE PIP4K2C SMC2 SLC38A1 DKK1 DST FERMT2 EMB APEH AKT1 VPS4A HSPH1 MINK1 BCAS1 SRC AGL TOR1A RPS16 BCR MAPK3 CRABP2 VCP FAS ANO6 LGALS8 ISG15 ATAD1 CAPN7 SRSF7 PRDX4 MARCKSL1 GNB2 CTTN PRDX1 PRXL2A CYTH3 ANPEP CNOT1 SPR NID2 CAT EZR PLIN2 APPL1 BCAR1 LAMB3 CAP1 LRP1 CDH3 MTDH EVPL TBC1D10A CBR3 GNG12 PMVK FABP4 SLC12A2 H2AZ2 MARK3 STK10 APOA2 SPTAN1 TMPRSS11E RIGI EMILIN1 MYOF SND1 CRNN MPI SDCBP PPP1R9B MYO1B SLC7A5 NCDN CPNE1 LMAN2 P3H1 PYGM PGK1 SPECC1L CDH1 PLEC POF1B ACLY TMEM132A HNRNPA1 ALYREF APOB ARMC8 FMR1 XDH TJAP1 NIBAN2 NCS1 ATP2B1 DDR1 PDPK1 RAB3GAP1 MMP15 YWHAH EIF3H ARHGEF2 CNTN3 STK26 ITGB8 CAPZA1 ARPC4 ENPP1 RHEB EHD2 MYADM GOT2 YWHAB NCSTN TTYH3 GJB2 CSNK2B RPS18 SH3PXD2B ANXA11 TSG101 PLCD1 ERC1 AUP1 NOTCH3 LTF PRKCD AXL ATP6V1A TKT SH3BGRL CCT6A DNAJA1 FERMT1 PTPRF KCMF1 SFT2D2 LGALS9 OTUB1 SH3BP4 LGALS7 RPE FBLIM1 EIF2S3 LYPD3 FABP5 TOR1B PPIA COTL1 GATD1 CA2 SMS HSPD1 ANK3 PRKCI PSMA1 TSPO DSG3 RPL10A RPS4X SEMA4C COPS4 STC1 PSMD7 RAB21 TUBA4A COL12A1 TRAPPC4 CACNA2D1 BAG6 FARP1 GSTP1 DLG1 CLCF1 KARS1 KPRP DUT AP1M1 GALK1 DCD STXBP4 RAP1GDS1 THSD4 PRKAR2A PLD3 SERPINB13 TRIP6 GK S100A8 DNM2 ORM1 LAMB2 NCCRP1 ECE1 PHB1 RAC1 SIGMAR1 SPINT1 GNB4 SRP14 PLXNB2 PTK2 HSPA5 IL4R FLOT2 ANTXR2 GDI2 PNP FLOT1 ADAM15 CHMP3 DIP2B RPS15A CUTA TPP1 SNF8 PI4KA ARPC5 MMP2 PFN2 EPPK1 SLK RARRES1 SCARB2 TUBB3 WNT5A DAG1 EPHX2 RPS9 IL1B COL5A1 PSMD13 RRAS CCDC3 PRKACB PSMB7 GBP6 PSMB6 ZNF185 DPYSL3 TUBB2A SPRR3 BROX PSMD6 MATN2 SEMA4D SMARCA4 AAK1 NDRG1 SLC2A1 SDC4 GGACT RPS26 HPX PKLR ITGB1 SEC14L2 PPIC PKP2 NHERF1 AIF1L KIRREL1 ENDOD1 PLCG1 GLOD4 DBN1 SERPINA1 CCDC80 PTPRA TMEM109 HOMER2 TBC1D15 PRNP KLK11 MICB RPL23A RAB2A PCDHGB5 PRKAR2B RPL26 PSMA5 CEACAM7 LRRC57 C1QBP LDHA CDC42 CAND1 RAB22A GAA CTNNA1 RHOG PTGS1 ANO1 PAFAH1B2 PSMA7 SDCBP2 GPI ANXA4 ACTBL2 CCN2 JUP AKR1A1 NACA HLA-G LAMP2 FASN PI4K2A MSN AK2 LOXL2 IRF6 TF SERPINB6 DPCD F3 PSMA2 RAB23 SLC16A1 SYNPO ALDH1A3 GIPC1 SHMT2 ST13 EPS8L1 IGFBP4 CEMIP2 BASP1 AFDN CRYL1 CAPG CLDN1 TLN2 COPS8 SLIT2 MYL6 ARL8A LAMTOR3 MSTN FBL OSBP MYO1D EGFR IFI35 PSMC5 LSR PPP2R1A MINPP1 SDK1 SLIT1 PDCD6IP MPP7 SNX3 CAPNS1 HSPE1 SSR4 ITPRID2 VPS50 NAPRT RPS2 DNAJC13 RPS19 CD82 IGFBP3 LAP3 UBAC1 TRIM26 SLC44A2 RAB1B ATP6V0A1 CLDN4 TUBB CD55 PKN2 MACROH2A2 STON2 PLAU BKGD GLMN IGF2R SERPINB8 GOLGA7 STOM RPL22 LYN CRIM1 GID8 ANXA2 LAMC1 LUZP1 ADAM28 PCBD1 EXT2 RAI14 CCT3 ACP2 NARS1 FSTL1 IL6ST F11R CXCL10 AHCY GSR IL13RA2 LCP1 PTPA PFAS SEMA3F VTI1B RPLP2 IL36G RFTN1 WASF2 MPST CCT7 ADAM10 TPRG1L ARHGAP17 HSPG2 PEF1 HNRNPK PSME1 PSMA3 NPNT TOLLIP EIF6 SHARPIN EFNB1 MCAM PSMD11 NTM LPXN RPS14 RPS29 NGFR POP1 CYRIB GJA1 GBP1 GNA14 CAPZB TRMT10A RAP2B FST MYO1E UBE2V1 HEXB ALDH3A1 SYNE2 DNASE1L1 COMMD3 PFN1 LOXL3 HLA-DRA GSTM3 AGAP2 IDH1 ARHGDIA PATJ YWHAQ LGALS3BP VAMP7 NUMA1 RAB4A COL1A1 ALDH7A1 AARS1 SERPINA3 TMBIM1 IGSF8 VPS28 DSC2 SLC44A1 RBMX GET3 SPARC MYH10 CTSV EIF3B CYB5R1 CPPED1 GPRC5C HEBP1 STRIP1 TCAF2 PAFAH1B1 MFGE8 APLP2 AKR7A2 PERP FH FAT1 ADAM17 CTSL RAB5C GANAB LYPLA2 CPA4 SPTBN2 PVR MAP1S HLA-C TOM1L2 HDHD2 ARF5 FAF2 ARPC2 MMP9 EPCAM PSMA6 EIF4A1 MAP1B PPL PACSIN2 NEDD4L TBC1D24 SYNJ2BP ATRN TCP1 DSP SLC26A2 CYP2J2 HLA-E PACSIN3 MAPK1 GRIPAP1 ADGRF1 PABPC1 PITPNA GLIPR2 SLC25A1 ESF1 S100A14 SORD SCAMP3 RPL30 LGMN SH3KBP1 PTHLH MVB12A EPHB4 GLIPR1 ARPC3 SSBP1 TMPRSS11D LMAN1 NEXN ITGB3 SH3PXD2A CTBP2 FLII GTF2F1 ERBIN MXRA7 DSC3 RRAS2 G6PD STXBP5 GFUS SYPL1 NUCLEOLIN CDK5 SORBS3 PLOD2 CARMIL1 DSG2 PA2G4 SLC25A3 VEZT PDCD10 EIF4E ANXA7 ALDOC LIMD1 CCN1 KCTD12 PKM CD9 PSMD12 ITM2B ADA MTHFD2 COL6A5 CNP CDC37 EFEMP1 DDAH1 ATP1B3 CDH13 CYB5R3 ATP5PF STEAP1 CCT4 LTBP1 RAP1B HSPA2 F2R HMGB2 SYN1 SAFB2 NIT2 NOTCH2 SNAP23 IVL PSMD2 MSLN ARRDC1 EEF1G RALB FLNA TGM2 SLC44A4 DDX5 PSMC3 ARPC1B PRDX2 ITGA4 HNRNPA2B1 SYTL1 LAMA3 PLOD3 CANX SDK2 RPS11 ALDH1A1 CACYBP MACROH2A1 TGFB2 TUBB4B RPL11 CFB KDSR CTDSP1 LPP IL1RAP TFPI2 CD99L2 PGK2 ALDH9A1 CRYAB PDGFC RPL27 ECH1 TAOK1 IDE PGM2 FLNB QSOX1 ARL3 PLXNB1 APOA1 UGGT1 MOV10 ERBB3 CNDP2 RAB27B SERPINH1 HMGB1 COL7A1 AP2M1 SHMT1 MON2 OCLN PTPN12 HINT1 EIF3E CLTC ECM1 ARF4 FGFR1 ANXA3 VPS36 PRAG1 TIMP1 GMDS GPC1 GPX4 CGN ADAMTS15 OLA1 NCOA5 CNTN1 LCN2 ITSN2 ACTR3 WNT7A RPL34 PSMD1 ALOX15B AKR1B1 PARP4 NAPA MVP CUL3 COL6A3 ACAA1 FGF2 CHMP1A CAB39 SEC13 TARS1 B4GALT1 ADPGK PSMB4 CFAP20 XRCC6 FGG ARPC5L ADH5 HSP90AA1 ARHGEF18 COL4A1 TWF1 CXCL6 FKBP5 ADAM9 HSPA1B RPL5 HSPB1 GIT1 RAB10 PLOD1 PEG10 RFC1 SERPINB2 VCL HDGF EPN3 GSTCD AASDHPPT PTER LIMA1 ANXA8 H2AC1 SCARB1 GAPDH PUF60 RPL23 LIPG HPRT1 DNAJC9 RPS20 S100A6 PSMC2 FTH1 IGFBP5 ANXA5 B2M NPEPPS CXADR HBB BPGM FAP KLK10 PSMA4 CD59 HPGD LAMB1 CLMP GPD1L IL1RN PSMB1 SMURF1 SAMD4A YARS1 MRPL18 NECTIN3 ITGB6 UBE2N SMPDL3B TNFAIP2 APOO ADAM19 KLK7 SPTBN4 CTNNB1 SERPINB3 ITCH ATP6V1H PXN SEMA7A DPH1 CBR1 HNRNPL MDH1 COL17A1 PYGL PKP1 TMPRSS4 CTSA EIF2A PTPRK GFER ENO3 CTSD GNAI2 JAG1 NUCB2 DYNLT1 GGCT CXCL11 RPS5 CHCHD3 IL18 PLAT TJP2 SNX18 RAB8A C4A MGRN1 ATP6V1B2 MOGS CLIC1 UBXN6 STX4 DCAF13 UBE2V2 FGFBP1 DDB1 PRSS8 EIF3I RPLP0 GLA FSCN1 HSPA4 RAB7A RPL37A ABI1 CTSH TNS4 ITGAV SCAMP2 RARS1 PHGDH SOD2 CEP290 RPL14 CD40 GSTT2B PTPRS DTNBP1 GNL1 BLVRB VIM CALB1 LDHB PLS1 TST VDAC1 RNPEP NT5E NEDD4 TEX264 ALDOA CSPG4 MACF1 CIB1 CTSC CD248 AHCYL1 VTA1 GLG1 KIF3A GPC4 UACA MET CTSB AMPD3 CORO1C CHMP4B PDIA3 DDAH2 EPDR1 CFL2 L1CAM DNAJC7 AGR2 CLCA4 TNC BLVRA PTPRM ATP1B1 CHL1 CRELD1 CCT2 ACTN1 CRK CALML3 COMMD9 KITLG BAIAP2L1 FAM234A PLEKHA7 RP2 INSR ARL8B EHD1 SLC26A4 ADD3 PLXNA1 TLR3 CKB ADGRG1 RAC2 CRELD2 CHP1 SPINK5 CNKSR1 RPL3 HGS GGH RAB34 NAPG ITGB4 TBC1D2 GRN CAPN2 CLIC4 ACSL4 PPP1R7 CAPZA2 NSUN2 SORL1 CEACAM1 GSDMD MANF CLU PYGB MDH2 LIN7C HSD17B12 EHD4 TGFBR1 FLRT3 STX7 GRB7 RAB13 HLA-DRB1 PDIA6 PNN MGAT1 YWHAG NHLRC2 SLC35F6 PSMB5 ZMPSTE24 IGFL1 GSN SLC2A3 PPP1CA ENAH VASP XRCC5 GREM2 PGLS COASY PTGES2 ENO1 MECP2 GRB2 LYPLA1 PCYOX1 TXNRD1 SLC20A2 TRAPPC1 SERPINB5 ABCA12 MAGED2 MGAT5 VPS37B EPHA4 DCXR P4HB RALA RHCG LRPAP1 ADAM23 ANXA1 ATP6V0D1 ATP6AP1 GOLGA4 RAB11B PI3 ABCC1 CLCA2 FGA SNTB2 JAM3 PDLIM5 MYO5B NANS IST1 ELOA CD2AP PRKACA CAD AGRN MLKL ALCAM PPIB NUDT9 TFRC NHERF2 ARHGAP1 CP PCMT1 NPC2 RPS3 OSBPL1A DHRS11 NCK1 CASP4 AK1 DNAJC3 EPS8L2 SLC1A4 RPL12 GALNT7 STEAP4 MLPH SDF4 TGFBI NRP1 PLSCR1 ABHD14B CD74 COMT CALR STXBP3
Column: 41392_2023_1393_MOESM5_ESM.xlsx-Summary-Unnamed_14
Caption: with a false discovery rate (FDR) of 1% (Supplementary Data 3). A total of 68**4**  Dataset 4

Genes (1094): ADRB2 TBL2 TRPM1 NDUFB8 VTI1A MXRA7 GPRC5A BCS1L CLIC4 ICAM2 SLC1A5 C1GALT1C1 HERC4 ATP5MF WDR11 TGFA CLIC3 TLR2 EFNB1 PXDN VAPA ARL6IP5 GALNT3 NT5E CRIM1 SRD5A1 SLC25A6 SF3B1 PTPRK NOTCH1 RMDN3 SLC44A4 LMO7 IGSF3 SLC35A2 EMB COMTD1 B3GNT3 SUSD2 MDK CADM4 SLC16A7 KITLG PLXNA2 MT-ND5 SEC63 ATP6V0C STX17 TMED5 ELOVL1 NRCAM USE1 ASPH NDUFB1 PIGR SQLE ATP6AP1 ATAD1 JAG2 NGFR CLSTN1 TEX264 FKBP11 CDC50B EPHA4 HUWE1 RETSAT NUP205 RTN3 APOO MAN2A1 CLIC1 SRPRB ATP1A1 SLCO4A1 SLC3A2 ITM2B OSBPL8 KDSR TMEM33 COX7A2 SSR4 SSR1 SLC5A3 MMGT1 MTCH1 NECTIN3 LIPH B4GALT4 TRPM4 UNC5B ICAM1 ATP5MK NOMO1 CD200 MBOAT7 PTPRE CDCP1 ITGA4 MIA3 TM9SF2 ALG1 DCBLD1 SLC25A24 ATP11B SLC20A2 CSPG4 SCARB2 ABCB10 CA12 CLDN4 SLC25A4 UQCC1 REEP5 SPINT2 EVC NOTCH2 FAF2 VAPB TMEM205 ACBD5 ATP2A2 IGF2R ATG9A EPHX1 BCAM YIPF3 DUOXA1 CELSR2 LRP8 ERBB2 PDXK GPAT4 ATP6V0A1 SGPL1 TMEM214 CD99 TSPAN9 EPB41L3 SLC7A1 SLC25A20 CD151 TBC1D9B NECTIN2 EXT2 SCAMP3 ESYT1 ZDHHC21 JAGN1 GPR107 PLP2 TAP1 TMX2 TLR3 FIS1 ZMPSTE24 CD44 SFT2D2 CEMIP2 TMEM67 SLC6A11 CDH4 RARRES1 SLC75A1 GBF1 UBXN4 RELL1 NLRP6 PISD CDS1 SPTSSB CAMK2G LPGAT1 CLDND1 ADGRF1 PTRH2 ENDOD1 FLRT3 TMPRSS11E PLXNB1 BET1 MPZL1 ENTPD3 ITGA3 BCL2L1 TSLIG3B B4GALT1 LRP1 CYBA WLS ZFPL1 NOC4L SLC44A2 DHODH SUN2 PVR LPCAT3 ROBO1 ROR1 FLNA LY75 CERS6 PEX11B DNAJB11 IFNGR1 SLC2A1 SLC4A2 ATL1 APOL1 UGGT1 CHL1 ADGRE2 ADGRL1 CNNM3 SLC7A5 MUC1 FAS GJA1 RHOT2 ADGRG1 F2R MT-CO1 COL4A2 BCAP29 STX8 FBH1 SLC25A22 MT-ATP6 RABGAP1 MST1R DHRS3 L1CAM GPR108 ATL3 SEC24A CCDC51 RRM2 ITGA2 WNT7A AIFM1 CDH2 RDH10 CEACAM6 COL17A1 NFXL1 TMEM161A ROR2 AFG3L2 AGPAT1 PTGS1 TMT1A SCO2 SACM1L MAGT1 ERLIN2 TMX1 SCAMP1 DNAH2 CYBC1 ABHD12 FZD6 ANTXR2 SLC33A1 SPTLC3 CD248 TGFB2 CANX SYNGR2 CD9 ALG5 CYP4F22 AMACR APOL2 TMPO YIF1A DPM3 USP48 CKAP4 SLC25A11 QSOX1 SLC16A3 TRAM1 MTCH2 ARHGAP35 ERGIC1 ITGB4 OCLN HACL2 CLUH SGCE ALG2 CRTAP PROCR SERPINB3 SLC35F6 HLA-F TMEM120A SSR3 MPC2 SCAMP2 FKBP8 SLC25A13 IL18R1 MFN2 TUSC3 GLT8D1 VANGL1 SLC31A1 TSPAN14 MGST3 PRRG4 EMC7 SURF4 CDH11 ABCB7 MTX1 ERMP1 SEC22B GALNT2 MICU1 CDC50A DOLPP1 SGPP1 SLC39A10 RRP12 DNAJB12 CNTN3 FZD7 NDUFB11 IGSF8 SUN1 TENM4 TMEM132A TPBG TMED7 CS ECM1 LPCAT1 KIDINS220 GJB2 TMBIM1 NDUFB4 ZDHHC13 LHFPL2 LEMD3 ATP1B3 FAM3C ALDH3A2 FOLR1 POLR1E NEO1 ATP1B1 TMEM126A TOMM20 MMP15 SFRP1 ODR4 ANKH UBR1 ANTXR1 CPOX SLC12A4 MEST MFSD6 GPC4 SYPL1 SLC25A40 VAMP7 AGPAT3 ITGB6 GOLGB1 PTGFRN TMEM41B CLDN1 UBA7 PTK7 LRP4 NOC2L CPM EPHA3 ACSL1 TOR1B PIEZO1 TMPRSS11B TMEM43 SYNJ2BP GAA OSBPL9 DSG1 CELSR1 M6PR MCUB TMX3 PBXIP1 MAVS LRRC8C FAT2 OSMR TMEM63A VPS35L NDUFA13 ESYT2 MAOB UPK3BL1 NRP2 ARHGEF10 PROM2 GLIPR1 SLITRK6 BMPR2 SLC2A9 SRD5A3 PDIA4 PIGG PTPRM MGAT1 CYC1 MT-ATP8 PTDSS1 SULF2 PTDSS2 CD40 APEH YIPF5 MTDH MT-ND1 MRC2 SNX1 UBA1 TGFBR2 MSMO1 AGTRAP SEMA4B ABCD3 MT-ND4 FNDC3B OXA1L NOTCH3 TMEM63B NT5C3A PLSCR3 AREG CUTA LPAR1 STEAP3 GBP6 AXL ERBB3 ARMC10 JAG1 ABCA1 UGT1A6 TMED9 BACE2 CDH1 CYP2J2 TMTC3 HACL1 MCU HBEGF ERGIC3 LETM1 THEM6 MGAT5 ADAM10 HMOX2 DHCR24 SDK2 HLA-G OPA1 NCKIPSD VRK2 AVL9 PIGU PANX1 TNFRSF21 KTN1 ANKRD22 VDAC1 PTPN2 PI3 DPP4 CERS3 MBOAT2 TNFRSF12A TM9SF1 DHX36 CPT1A IL13RA2 FAT1 PTPRG CD82 NCAM1 PLXNB2 TAP2 CD81 IMMT FAR1 ATP5ME MLF2 EPHA1 CD276 ANKLE2 PLSCR1 CYP20A1 RPAP2 ARL6IP1 SELENOT MFN1 IL4R BTN2A1 EMC1 VDAC3 ST14 LRPAP1 AOC3 NCLN ERAP2 TMCC3 TMEM109 RNF149 EPDR1 EMC6 CEACAM5 ALG11 PLPP3 HSD17B12 TMEM79 GLG1 DSG4 TSPAN4 SLC39A6 ATP13A1 HEXB DSC1 ATP11C CYB5B ITGAV SEC61B YME1L1 PCDHGC3 PTPRF MET MPDU1 LAMP2 MLEC THSD1 SKIC3 PPIB DSG3 CD58 STX7 GPX8 CEACAM7 PSMD1 PRXL2A MICA BMPR1A CXCL16 PGRMC1 UQCR10 ACP2 CXADR ITGA6 MTMR1 FNDC3A CDIPT JAM3 ADGRA3 CYP4F11 SLC9A1 PRCP PTPRU RPN2 GDAP1 STX5 VPS33A CLCA4 SLC35E1 PIGS STEAP2 VSIG10L DDRGK1 GNA14 ANO6 VMA12 CPD UNC93B1 SLC41A3 SLC16A1 DNAJC13 NRG1 DDR1 CISD1 ADGRG6 LMAN1 SEMA7A AACS TSPAN6 F3 PNPLA6 SLC27A4 LRRC8D PLD3 GALNT6 STX16 MAN1B1 DNAJC10 ATP2B4 GSDMA CYB5R3 VLDLR CERS2 CLMP BTN3A3 SLC61A1 SDK1 PLXDC2 DCAKD F11R CAV1 TMEM259 SLC26A4 PSMD2 SCARB1 SORL1 ACSL4 RHCG BSG SLC25A3 MT-CO3 DEGS1 TSPAN15 APOOL SDF2L1 VDAC2 LSR MOSPD2 SEMA4D EBP HTRA2 C8B TMEM167A ABCC3 SMPD4 BPNT2 PRAF2 EPHA2 STEAP1 DHRS7B REEP4 COX20 ITGB5 SLC30A1 SPINT1 GOSR2 IGF1R SORT1 PLPP2 ITGB1 KCNJ15 STIM1 TENM2 BCR DGAT1 NTN4 FAP FZD2 SCD5 PCDH7 TMEM245 UPK1B PCDH1 DNAJC1 SLC20A1 HM13 ITFG1 MYOF NPTN SPCS3 TTYH3 TVP23B TEX2 HSD17B2 TECR SDCBP ADAM23 HFE ARHGAP1 GALNT7 FZD1 CCDC47 DNAJC11 TIMMDC1 CYP2S1 TGFBR1 SLC12A7 RNF213 NCSTN SLC30A7 HLA-C TOR1AIP1 MYADM PRSS8 DHRS7 DUOX1 SERPINB7 STON2 GDPD3 SCCPDH CD47 NNT RDH11 ATP2B1 MSLN ALG3 LRBA GALNT5 TM9SF3 PTPN1 SLC14A1 NCEH1 ADAM9 UBE2J1 NRP1 ANAPC1 DCBLD2 LDLR CRELD1 ERGIC2 APLP2 SLC1A3 KLK5 MT-CYB LRRC8A GOLGA5 ACSF2 HS2ST1 TGFBI PEX13 DSC3 WFS1 RHBDF2 FDFT1 CYB561 TM9SF4 PLXNA3 IFITM3 MED24 UBA5 HACD2 COX4I1 ERLIN1 RHOT1 TMEM70 COMT SLC44A1 SLC25A1 EFNB2 DERL1 TMBIM6 EFNA5 SLC1A4 HEPHL1 ADAM15 ATL2 SEMA4C SPTLC2 EI24 IKBIP LEMD2 TMEM41A NUP93 TXNDC12 PI4KA LPCAT2 PEX14 EPHB4 MCAM S100A10 HLA-E ADAM28 SERPINB13 PIGT INSR ITGA5 MAOA TSPO EPCAM MARVELD1 SDC4 RPAP1 SLC27A1 STX6 ADAM17 LNPEP VTI1B SLC25A12 CACNA2D1 HTT TMEM165 SDHC SLC26A2 GGCX LMAN2 CLPTM1 LRRC59 CD274 DCUN1D5 GPD2 SDC1 POR MPZL2 ANPEP XPR1 TMEM40 HLA-DRB1 VSIG2 PEDS1 PLXNA1 CXCL10 ITGB8 SEC61A1 TMEM147 MACROH2A2 BAX NAT10 REEP3 ALG9 RTN4 LAMP1 CLCC1 SLC38A2 BST2 EXD2 FOXRED1 EMC3 TCIRG1 ITPR3 CD46 PRNP RPN1 MICOS13 FGFR1 IGFL1 HSPA13 PREB IL6ST LDAF1 TAPBP STING1 GOSR1 TMEM154 CNTN1 CLCA2 IL1RAP LBR STEAP4 CYB5A PTPRS STX18 MMP14 ETFDH SLC38A1 NCKAP1 STX4 SLC25A17 PIGK ULBP2 LY6D SLC6A14 NUCB2 ENPP1 MICB PTPRA THBD SEC62 TMED10 VKORC1L1 IL10RB RER1 LMAN2L LRIG3 COPS6 FGG GPR180 CCDC25 TNC NDC1 SLC5A6 BNIP3 SCO1 UBR4 TSPAN1 ANO10 TMCO1 CLN6 EMC4 COXFA4L3 TAPBPL PGAM5 VEZT TMX4 TIMM17A GALNT1 HERC6 TNFRSF1A TMED3 LCLAT1 SACK1H FDPS DDOST TMEM87B DAD1 GBP1 HYOU1 NPR2 DNAJC5 APMAP SYNE2 ALG8 BAK1 TMED4 CTSZ SLMAP GPC1 MINPP1 CEACAM1 CYB5R1 ABCA12 TACSTD2 SLC35B2 ITGA8 GPAA1 PTGES DSC2 PTN EPHB2 WNT5A DYSF AUP1 YIPF6 NECTIN1 STOM STT3B SYVN1 DSG2 STX12 TOR1AIP2 NPC1 NECTIN4 TEX10 TP53I11 CUX1 TMEM106B CWH43 ARMCX3 TNFRSF10B SLC39A14 ACVR1 SEC11A MIMS2 SLC29A1 ACAA1 FBN2 TMPRSS11D WDFY4 VSIR NAA25 GANAB EGFR SOAT1 SLC7A6 EPHB3 CD99L2 HLA-DRA BCAP31 DENND4C PPIC TMEM87A SPCS1 MYORG KIRREL1 PDGFRB RDH14 SLC12A6 MFF STT3A DHCR7 CA9 TMPRSS4 LTBR CDH3 GOLIM4 CD74 PGRMC2 DHRS11 ATRN TFRC CLDN7 PTGES2 GPR176 TNFRSF10A SPCS2 ADGRL2 STBD1 CDS2 SERPINB4 EMD TBC1D5 FAM234A LPCAT4 HS6ST2 SCAMP4 C5orf15 ATAD3A SLC25A10 RRM2B SEL1L TMEM51 CLDN11 SDR16C5 CXCL11 AMIGO2 ABCC1 SLC4A11 VAMP8 MOGS AGPAT4 LYPD3 FAM162A COXFA4 SPTLC1 PERP SFXN3 CYP51A1 DPAGT1 HACD3 ENG MME MT-CO2 CAMK2D MGST1 LMF2 UQCRQ RRBP1 GNS ADAM19 DAG1 ECE1 EML2 ATP2C1 CNNM4 TOMM70 SLC4A7 TMED2 RETREG3 EREG NSDHL ADGRF4 BCL2L13 ACSL3 SDF4 ANO1 CAV2 ITGB3 ICMT TOMM22 CACHD1 TMEM62 FLRT2 SLC12A2 SLC25A5 RSAD2 CASK SFXN1 GPRC5C TIMM50 CDKAL1 ITGA1 CLPTM1L CADM1 ADAM8 APP PEX3 POMK SIGMAR1 ALCAM ABHD16A CISD2 ERAP1 SLC38A5 SCD APOB
Column: 41392_2023_1393_MOESM5_ESM.xlsx-Summary-Unnamed_18; 41392_2023_1393_MOESM5_ESM.xlsx-transmembrane_proteins-Gene_names
Caption: with a false discovery rate (FDR) of 1% (Supplementary Data 3). A total of 68**4**  Dataset 4

Genes (310): FGB COL6A5 SLPI HTRA1 GSN COL6A3 IGF2 ANGPTL4 NID2 LIPH NPC2 SLIT1 SDF2 LAMA5 LGALS1 MMP10 APOL1 P3H1 CXCL11 HLA-E CPA4 GRN HSPG2 TGFB1 SERPINA3 TXN PSAP PLOD3 FN1 LAD1 FST COL4A1 COL7A1 KARS1 CTSL PDGFC C8B SPINK5 ISG15 SFRP1 CDCP1 NRP2 NCAM1 ANTXR2 CALU DKK1 HDGF GBP1 LRP8 FGG IL6ST TNC LAMB1 IL1RAP CLCA2 IGFBP7 PDCD6IP FGA CCN2 IL1B COL6A1 TMPRSS11E SERPINA1 NRP1 CRTAP B2M TIMP1 COL12A1 QSOX1 FBN2 ALCAM GREM2 VCAN SEMA3C CCN1 NAMPT APOA2 MYDGF SDC4 ADGRG1 MGAT5 WNT7A TFRC ITFG1 TF CD55 GDF15 HLA-G LAMA3 ORM1 LOXL3 GPC1 LGALS7 COL6A2 DDR1 ITM2B SCPEP1 HNRNPA2B1 TGM2 CRYAB BMP1 IDE S100A9 APOE COL5A2 GALNT1 PVR GATD1 TCN1 GALNT2 SPINT1 KLK8 COL17A1 CCDC80 EFEMP1 FGFBP1 PXDN GFER CTSD CXCL10 NRG1 GPI ADGRF1 C3 MFGE8 MUC1 IGFBP4 C6orf120 KLK11 MANF ERBB3 APOO NMI SPARC FSTL1 FABP5 HPX THEM6 S100A4 LOXL2 APOA1 ADAMTSL4 EPDR1 TNFRSF1A CXCL6 MATN2 SLIT3 CD59 KLK7 S100A8 CD9 NUCB1 SFN OAS1 IL1A GPC4 MMP2 ADAM28 TGFB2 ENPP1 HBEGF IGFBP5 MIF KLK10 NENF IGFBP2 CXCL16 ANXA1 ULBP2 EPHA3 FLRT2 RNPEP IGFL1 BAG6 B4GALT1 DAG1 CFB KITLG AKR1B10 DHRS11 RPTN THBS1 KLK5 AGR2 FGF2 PIGR THSD1 NECTIN1 LAMB3 MDK SLIT2 CHL1 LAMC1 ADPGK PRXL2A LIPG NPNT CLCA4 FLRT3 CD14 IGFBP3 TIMP3 SERPINE1 SDC1 TGFBI HABP2 IFI35 NUCB2 PRSS23 CP ENDOD1 CLCF1 CLU PI3 LNPEP FAS PLXNB1 A2M FGF1 TGFA COL1A1 ADAM9 IL18 CASP4 FBLN2 GGH EGFR HMGB2 CD40 DPP7 TUFT1 COL18A1 NAXE PRSS8 PLAT KLK12 CRIM1 CEACAM1 ECM1 WNT5A MSLN HSP90AB1 SDCBP STC1 LOX MMP9 THSD4 IL36G GAS6 FOLR1 IL1RN LGALS9 TINAGL1 NID1 LAMB2 ADAMTS15 C6 C1QBP SEMA3F COPA NRCAM GPC6 SERPINB5 F3 JAM3 DPP4 BGN INHBA PLAU LGALS3 EREG IL4R SBSN DIPK2A COL5A1 XDH LGALS3BP TFPI2 ADAMTS1 ADAM23 AGRN CALR APP ATRN SERPINB2 FAM3C TMPRSS11D SORL1 SORD SMPDL3B DCD AIMP1 CTSB PTN COL4A2 GSDMD PLAUR SERPINB1 EMILIN1 NTN4 SERPINE2 YBX1 CCDC3 LAMC2 A2ML1 MET APOB P4HB CXADR CHID1
Column: 41392_2023_1393_MOESM5_ESM.xlsx-secreted-Gene_names
Caption: with a false discovery rate (FDR) of 1% (Supplementary Data 3). A total of 68**4**  Dataset 4

Paper: PMC10149505 (part 2 of 2)
